Paper: PMC3565812
Gene lists read by software from the paper's tables and supplementary files (Rummagene). Names were converted to human gene symbols, whatever the organism studied; row order is not kept.

Column: tp2012104x1.xls-Tabelle1-Gene
Caption: Click here for additional data file
Genes (10): ACVR1, ACVR1B, ACVR2A, ACVR2B, FST, INHA, INHBA, SMAD2, SMAD3, TGFBR3
